Paper: PMC7075043
Source: Rummagene, which extracts columns of genes from supplementary tables. Genes are given as human symbols even where the study used another organism, and not in the table's order.

Column: 12935_2020_Article_1165.nxml--Gene
Caption: outline the potential function of the DEGs, we performed functional enrichment analysis of the **1**  Gene list of 134 up-regulated and three down-regulated genesCYBBZAP70CD5FCGR2ASIRPGSIGLEC1LCP2LTBPCED1BAPOEFPR1TLR4ITGAMPLEKGIMAP8IL2RACD69SIT1TIGITP2RY6GJA4VMO1FASLGTNFSF13BCXorf21PTPRCAPOC1CTSSHPGDSC1QCXCL2CCR5FCMRGIMAP1FPR3SLAMF8CSF2RBCD300LBSIGLEC7GIMAP6MS4A6AVSIG4LGALS9DOCK2CLECL1MFNGFUT7SIGLEC5OSMAPOL1C1QBCASP1TLR7TMC8C1QAADAP2TMEM150BC5AR1RGS18TFECPILRACD37WDFY4ACSL5TMIGD3S1PR4FCER1GMS4A4ACD74GPR84C3AR1LYZCD209PLD4EBI3IRF5IKZF1LILRB5ALOX5APNPLCD163LAIR1LPAR5LRRC25LY86LTC4SHMOX1NRROSGIMAP5CETPARHGAP30SH2D1ACD14TNFSF8GPBAR1MS4A7SOX17FGL2MNDACYP2S1TREM2MPEG1CD274KLRC4-KLRK1FCGR1AAGMOGPR65SP140FCGR2BPTAFRNFAM1CECR1SASH3CXCR6FCGR3ACD200R1SLCO2B1FYBP2RY13IL10RATLR8C1orf162C10orf128LILRA1TMEM176BIL1BSAMSN1RASGRP4MSR1FCGR1BSIGLEC9IRF8GPR34PDE1BCSPG5RPRMLHAND2
Genes (135): TASL, ITGAM, SIT1, DOCK2, NRROS, TNFSF8, ADAP2, C1orf162, SH2D1A, ACSL5, ALOX5AP, KLRC4-KLRK1, SLAMF8, CD300LB, LILRA1, LILRB5, SIGLEC5, PTPRC, GIMAP8, IL1B, MNDA, HPGDS, GIMAP6, FCGR2A, TLR4, EBI3, CD274, C1QA, GIMAP5, RPRML, C3AR1, XCL2, LRRC25, CD14, LCP2, FPR3, PDE1B, WDFY4, CSF2RB, FUT7, C5AR1, CD163, GPBAR1, SIGLEC1, PLEK, SOX17, RASGRP4, LTB, SASH3, FCER1G, TREM2, IRF8, FCMR, CXCR6, CD200R1, CSPG5, VMO1, APOC1, CD37, CYP2S1, C1QB, HAND2, NPL, CETP, TLR7, CD74, GPR65, MS4A4A, CD69, SP140, APOL1, SAMSN1, PTAFR, PLD4, P2RY6, ZAP70, RGS18, APOE, TMC8, FCGR1A, CCR5, IKZF1, MS4A6A, TIGIT, SLCO2B1, OSM, NFAM1, TFEC, TNFSF13B, CYBB, SIGLEC7, FYB1, CASP1, FCGR3A, HMOX1, FGL2, TMEM176B, GPR84, GJA4, TMEM150B, CD209, S1PR4, LTC4S, C1QC, LGALS9, PILRA, LYZ, MPEG1, LY86, MS4A7, ARHGAP30, GPR34, AGMO, FCGR2B, SIGLEC9, GIMAP1, LAIR1, MSR1, IRF5, TMEM273, FASLG, FPR1, VSIG4, MFNG, TMIGD3, IL10RA, IL2RA, SIRPG, LPAR5, PCED1B, P2RY13, CTSS, TLR8, CD5, ADA2
